Paper: PMC12331437
Gene lists read by software from the paper's tables and supplementary files (Rummagene). Names were converted to human gene symbols, whatever the organism studied; row order is not kept.

Column: NIHMS2073372-supplement-supplemental_material.pdf-1-Unnamed_0
Genes (5): IL1R1, IL36R, IRAK1, IRAK2, TNIP2

Column: NIHMS2073372-supplement-supplemental_material.pdf-2-Unnamed_14
Genes (7): ALB, HNF4A, KRT19, KRT7, PROC, PROM1, TACSTD2

Column: NIHMS2073372-supplement-supplemental_material.pdf-2-CCL2
Genes (28): ANKRD1, ANXA1, APP, CCL20, CUL1, CXCL8, FBXW11, HAVCR2, HDAC2, HSPB1, IKBKG, IRAK3, LGALS9, MAP3K7, MAP3K8, MYD88, NFKB1, NLRC4, NOD1, PSMD10, PSMD14, PSME3, RIPK2, SAA1, SIRPA, TLR6, UBE2N, ZC3H12A

Column: NIHMS2073372-supplement-supplemental_material.pdf-4-COX6B1
Genes (18): COX11, COX15, COX17, COX18, COX4I1, COX6A1, COX6A2, COX7A2L, COX7C, LIPH, PSMA1, PSMA2, PSMA3, PSMD12, PSME2, PSME3, PSME4, PSMG1

Column: NIHMS2073372-supplement-supplemental_material.pdf-4-COX4I1
Genes (17): COX17, COX5A, COX5B, COX6A1, COX6B1, COX7A2, COX7B, COX7C, COX8A, PSMB3, PSMB4, PSMB7, PSMC3, PSMD3, PSMD4, PSMD8, PSME1

Column: NIHMS2073372-supplement-supplemental_material.pdf-4-CDKN1A
Genes (16): ADH1A, ADH1B, ALB, BAX, CCND1, CDK4, CDK6, CYP2C8, GC, H2AX, HNF4A, PCNA, PROC, SLC10A1, TP53I3, TTR

Column: NIHMS2073372-supplement-supplemental_material.pdf-5-PSMC1
Genes (5): PSMA4, PSMB7, PSMC5, PSMC6, PSMD6

Column: NIHMS2073372-supplement-supplemental_material.pdf-13-Unnamed_0
Genes (18): AREG, CDKN1A, CDKN1B, CDKN2A, CDKN2B, CHEK2, H2AX, LAMB1, MDC1, PLIN1, PML, RAD51, RB1, RPA1, RPA2, RPA3, TP53, TP53BP1

Column: NIHMS2073372-supplement-supplemental_material.pdf-14-Unnamed_0
Genes (19): BAD, BAX, BBC3, BIK, CASP6, CRADD, LCN2, NAIP, NFIL3, PIDD1, PMAIP1, PRF1, RFC4, TGFB1, TNFRSF10A, TNFRSF10C, TNFRSF10D, TNFRSF11B, TNFSF10

Column: NIHMS2073372-supplement-supplemental_material.pdf-15-Unnamed_0
Genes (20): CCNA2, CCNB1, CCNB2, CCND3, CCNE1, CCNE2, CCNH, CDC25A, CDC25B, CDK1, CDK2, CDK4, CDK6, E2F1, E2F2, E2F3, E2F4, MCM2, MKI67, PCNA

Column: NIHMS2073372-supplement-supplemental_material.pdf-16-Unnamed_0
Genes (9): ADH1A, ADH1B, ALB, ALDOB, CYP2E1, HNF4A, SLC10A1, TF, TTR
